Paper: PMC9669397 (part 1 of 2)
Gene lists read by software from the paper's tables and supplementary files (Rummagene). Names were converted to human gene symbols, whatever the organism studied; row order is not kept.

Column: mmc4.xlsx-TSC_up_DEGs-ensembl_ID
Caption: signatures. Selected genes are highlighted. The complete DEG lists and enrichment are available in **Table S3**  Table S3. Differential gene expression between TSCs and PSCs and their annotation analysis, related to Figure 3
Genes (764): IGFL2 OVGP1 OLR1 SYBU FSCN2 TFAP2A MFSD1 VSIR TMEM109 SYT16 ERVV-1 NCF4 MXD1 TMEM45B GRHL1 COXFA4L3 GRAMD2B CITED4 PPARG SACK1B MFAP5 SLC9A2 GRAMD1C CDS1 FURIN RELL1 SH3GLB2 NIM1K SFN CSF2RA TET2 TACC2 CDH5 TMPRSS13 SP100 DUSP9 ZNF385A PSG3 BIRC3 ELF3 MR1 MICAL2 TMC5 PFKP CDCP1 GPRC5A EHBP1L1 STK10 LRG1 RHOU ERVFRD-1 SOAT1 FGF1 GABRE TENT5A FXYD3 SLC38A3 HSPB8 TMCC3 PPARD CLDN23 BARX2 CCIN SCUBE3 LRRC1 C1orf115 KLHL30 FXYD4 GRAMD2A EFNA1 CA12 GLIS3 AKR1B1 NR4A1 ALOXE3 MUC15 NEDD9 TRIM38 TNS1 DUSP5 DSG3 ABCC2 MAP3K8 PLEKHF1 RIPK4 MAGEB16 PTPRE SAXO3 TIFA CLN3 SUN3 MAGEA8 SP140L PDE8A CAB39L ADAM15 HACD4 PRR5 WNT7B NEK6 KIAA1217 CTDSPL OSMR PLEKHN1 IQANK1 MSLN EPAS1 CYP8B1 MMP14 DAB2 PLBD1 ADGRE5 VNN2 LY6E LAMC2 ARAP2 SH2D4A PPP1R9B WNT7A ZNF440 SERINC2 CCBE1 CFD PLEKHA7 CGB8 WNT6 DSC1 ST14 SYT7 LAMC1 RIN3 GPR32 VWA1 CLU CAST NPAS2 CYP1A1 TMEM154 ABCG2 STARD10 CYP11A1 NABP1 ADK PHC2 OSGIN1 LGALS8 GCOM1 CDKN1C TBX3 PLP2 FAM81A UPK2 MAN2B2 OPN3 PLEK2 BIN2 GREB1L UNC13D TSPAN15 EXPH5 DAPP1 PAQR7 TMBIM1 ERVMER34-1 TINCR SYTL1 ARHGAP18 TFCP2L1 NUPR1 PLA2G2F SLC7A2 SH3TC2 TIMP3 NENF PRSS12 CBX4 GAB2 TMEM40 ANGPT4 ENDOU WDR64 PSG1 EFHD1 KAT2B APOL6 HPCAL1 ERAP2 TCAF2 SPACA9 OVOL1 ELOVL1 PDCD1LG2 CRYBG2 NR2F2 ACER2 TMEM191C TRIML1 SLC12A3 ABCD1 BMP7 NIBAN2 RHOC PPP1R13L XAGE2 KLF5 GATA2 UBXN11 PLK3 LYPD5 CYRIA ATG9B TNNI2 PAGE4 CLDN4 ADGRF4 CEBPA RAB11FIP4 TMEM236 SLC41A2 TCEA3 RAB25 TLR7 IL27 ALOX5 DSC3 MYO7A CYSTM1 CASP4 SH3TC1 TCIRG1 PKP3 SLC27A6 PHOSPHO1 MYO1D SMIM5 IRF6 MYEOV UBE2J1 TACC1 ABLIM3 MAFF IL32 EPS8L1 LYPD3 TGM1 PIWIL4 HSD3B1 ACKR2 TMEM120A CCL5 SHTN1 MOB3A HSD17B1 KLHL29 SLC1A4 CASQ2 S1PR2 SCARA3 ADAM8 SLC40A1 POLH TP63 IRX4 BRI3 E2F2 PSTPIP2 RAB11FIP5 PGF NANOS1 TRIM34 SLC46A1 TINAGL1 PLCD3 BHLHE40 RASGRF1 ST6GALNAC2 ABCA12 PSG2 ALDH4A1 NFKB1 COMMD3 ASAP2 TACSTD2 P2RX4 SLC10A3 PIK3C2G RAB7B LAMB3 FOSL1 KRT15 MORC4 CYTH3 BEAN1 TRIB3 MSX2 ADGRG1 DENND2D APOBR CPEB4 MGLL FRMD4B KRT14 HYAL4 ARL11 GDPD3 DEF6 CD274 CRISPLD2 XCR1 RGS20 DEPP1 SH3BP5 EPN3 ZNF750 PWWP2B PRKCH EPS8L2 SYNPO DGKD BAIAP2 ENG LEP PROM2 ZNF703 MYOF TBX2 VAV3 PGC CFAP45 BCAT2 LIMA1 GBP3 C6orf141 HID1 TMEM54 PXDC1 VPS37B CNGB1 TBC1D10A GYS1 ITGA2 ATP6V1C2 ECM1 RAB36 MYO5B GATA3 PMM1 MXRA8 CAMK2N1 PERM1 PSG9 SLC22A5 GJA5 LCP1 HOXB4 LMNA FDX1 CAPS HOPX SNX2 EDEM1 GPC1 RGS10 CSGALNACT1 TYMP IL18 GBP1 INPP4B CSTA HAVCR1 KRT18 ST3GAL6 GPAT3 ATP10D PSG7 ISM2 HEG1 ARHGDIB CRYBG1 AAK1 MYO16 PTGES PLAGL1 IER5L ITGA3 LGALS13 RUNX1 XAGE3 SLC16A3 DHX32 GIPC2 CCSER1 MICALL2 ITIH5 MTUS1 SLC1A3 TNFAIP3 SLC52A1 HEXB ZNF823 NCOA3 FOLR1 RHOD TEAD3 ODAPH PIP5K1B EGFR LGALS3 MATCAP2 GLDN CEACAM1 MMP19 EPS8 ENDOD1 ANO9 RHOBTB2 SPDYC BHLHA15 PTK2B AQP3 MMP20 FOXC1 GPR157 PTN CSF2RB KYNU TTC7A ATP6V0A4 CYB5R1 BST1 FOXO4 ASCL2 BAD SLC35F6 IDH2 ARID5B STS TREM1 COMMD8 PRRG4 DYSF ADAM9 ATP8B1 WNT9A OPHN1 P2RY6 IFI6 PSG6 SUN2 DLX3 SLC22A11 TICAM1 SLC44A2 PSMB10 ACOX1 S100P TAP1 HES2 ELF1 THRB SIGLEC6 LY6G6C SMIM1 WNT11 ALPP PSG4 C1QTNF6 ALDH3B1 CPM ANKRD33 NAAA LOC102724428 ETHE1 KRT80 GCM1 GNE XYLB CRAT ENPEP RBBP8NL CEP85 PCSK6 RFK FRK SMPDL3A TTC7B AFAP1L1 ANKRD2 CASP7 CRACDL OLFML1 PSG8 CDK2 GRHL3 WNT10A PFKFB4 AGPAT3 SHISA4 ARL6IP5 SPMIP9 BLNK AOPEP NXNL2 MOB3B IFI35 SYTL4 LRCH1 CD53 CYP2C18 GAB1 ZFHX3 SLC9A1 ATP2B4 B2M FCRLB ANXA8 CTSL CRYBA2 FYB1 SMAGP SGK1 BTG1 LY6D HSH2D ATP2C2 RARRES1 NECTIN4 ARHGAP27 RDH13 C4BPB SP6 ACOT4 ATP6V1B1 CSF1R LTBP3 MICALL1 TREML2 ISG15 CEBPB IL1R1 CRIM1 NCOA7 IL1RAP CXCR6 ZNF704 NEURL1 IL17D IGF2 LAMP2 CAPN6 TFEB FBRS TMEM52B S100A16 SYT8 GAST MTMR11 SYNJ1 IRF1 S100A11 SELPLG PTPN18 SEMA7A TUFT1 MVP KRT17 JPH2 CCNE1 PSCA CYP19A1 SLC44A3 INF2 SLC16A4 RSAD2 JCAD SMARCA2 ADAP2 CAPN2 TPD52L1 ABHD14B CLEC1A HSBP1L1 CCR1 ABHD11 SLC7A4 CEBPD DPF3 ZNF433 GBP2 TMEM79 ALDH3B2 SLC19A3 TGFBR3 KRT3 PSD4 TNFRSF1B B4GALT1 CD55 NCEH1 KREMEN1 DNAJC6 PLEKHA6 ADAMTSL5 SUSD1 MLLT1 CRTC3 ANPEP B3GNT3 PRR9 PIGH CTSB MPP7 MISP MGAT4A FOSB JUP TGM2 CDKN1A REEP1 PSG5 TNNT3 CLDN3 MAFK DUSP14 S100A9 VAX2 ITPRID2 PIK3C2B KANK4 TRIM29 VGLL1 DOCK8 KRT19 STARD13 CORO6 NR1H3 TEX35 LGALS16 SIL1 KRT8 IFIH1 INSL4 FLVCR2 THSD7A NFATC2 NEURL3 HRH1 C1orf105 AMOT PSG11 GSTK1 LGALS9 SGPP1 CGB5 SLC20A2 TBL1X ADAMTSL4 ERVW-1 FAM151B SPTLC3 ARID3A SPTBN5 TSKS CSF3R BTBD19 SLC30A2 PTPN3 KCNK1 DRAM1 SACK1A HIP1R CGA GM2A CLIP4 MNMIP1 DOCK9 CTSH ZNF436 INHA A4GALT POF1B DDX60L LOC124903372 TMEM62 NBPF9 PLA2G4F LIPG FRRS1 PRSS22 AHNAK CMYA5 MBNL3 FAM110A SYTL3 C10orf95 ABCB9 MRGPRX1 APOL2 FOXO6 TFAP2C PGCKA1 USP3 MAP7D2 ATP7B ZBED2 IL20RB MISP3 KISS1 ECHDC2 COMT ESRRG HIC2 PHLDB3 ANXA8L1 IL10RB M1AP C2orf72 PALLD IMPDH1 KCNN4 MFSD12 FBXO4 GALNT6 VSTM5 KRT7 ABCA4 APOL1 P2RY2 GBA1 TANC2 ST3GAL4 ZBTB7C ANXA2 HTRA4 DLX4 LTBR TRABD2A DHRS9 CLIC3 FUT3 LIPH TJP3 KRT23 AMN SPHK1 IGFL4 CGB3 TSPAN1 SOX7 ITPRIPL2 CDC42EP1 TMCO4 KRT71 CCND3 COBLL1 EVA1B TRADD PHLDA2 CGB7 AVPI1 ELF5 CMPK2 CERCAM ITGB4

Column: mmc4.xlsx-TSC_up_DEGs-Name
Genes (763): PROM2 CAMK2N1 ABCA12 MTUS1 HSPB8 APOL2 NR4A1 PXDC1 SUN3 GPAT3 SACK1B FLVCR2 ZNF823 NEURL3 AGPAT3 HAVCR1 INPP4B RAB36 PSD4 ASCL2 TMEM109 EPN3 AAK1 THRB MISP ADGRE5 TIFA SMARCA2 IQANK1 PLCD3 PTN IL1R1 ZNF436 ISM2 SIL1 NENF PHLDA2 TRIM38 FURIN TNS1 ARID5B CLDN4 ZNF385A PDE8A DENND2D PIK3C2G KCNK1 C1orf115 SLC16A4 SLC10A3 TEAD3 IL20RB CYRIA SPTBN5 ADAM9 C1QTNF6 PIGH IER5L NIM1K ADAM8 ASAP2 MAP7D2 ARHGDIB SMAGP ATP2B4 WNT7B SCUBE3 TGM1 SLC40A1 MYO7A SLC44A3 PPARD PIWIL4 ANXA8L1 PSG5 IL17D PSG8 ACKR2 SMIM1 FOXO6 RAB11FIP5 ESRRG PGCKA1 ZBTB7C SH3TC1 HTRA4 SUN2 GRHL1 PIP5K1B AMN CA12 NIBAN2 DSG3 DPF3 TSKS TGFBR3 ITIH5 ALDH3B1 LRCH1 NFKB1 DGKD FRK FOXO4 CAPN2 TMBIM1 SLC7A4 ADAMTSL4 SLC19A3 NXNL2 PSG3 PSG1 ARID3A VSTM5 BHLHE40 MORC4 CYP1A1 GRAMD2A P2RY2 SYTL3 B3GNT3 FBRS MRGPRX1 MAFK CTDSPL FOSB SPHK1 SLC52A1 AVPI1 P2RX4 XAGE3 ATP7B NUPR1 TMC5 PERM1 AMOT CTSB CYP2C18 TACC1 KRT71 KLHL30 MATCAP2 TMEM52B EFNA1 CSF1R BIRC3 SH3GLB2 FDX1 OVGP1 COMMD8 IL32 IFIH1 TLR7 PAK6 CMPK2 IRX4 ADGRF4 TSPAN1 SYNJ1 OSMR KRT7 KISS1 TET2 BAIAP2 MYO1D CAST TGM2 NANOS1 ATP6V0A4 GATA2 SOX7 SP140L ELF1 ADAMTSL5 ATP6V1C2 OLFML1 LGALS9 PRSS22 ABLIM3 UPK2 CSF2RA NFATC2 ENPEP GPRC5A CCL5 MAFF XAGE2 ODAPH S100A9 ARHGAP18 PLBD1 CLDN3 CEP85 IGFL4 GALNT6 ALOXE3 DUSP5 TACC2 MAGEA8 REEP1 ST3GAL4 ERVFRD-1 AHNAK GIPC2 LYPD5 PDCD1LG2 IL27 SYT7 MAGEB16 ABCA4 FOSL1 S100P TMEM236 PHLDB3 PSMB10 RHOC STARD13 SCARA3 ELOVL1 MXRA8 OPN3 PPARG FRMD4B LTBR RASGRF1 KRT17 RAB25 DOCK8 MMP19 RARRES1 PLAGL1 CCR1 ANKRD33 CSTA SP100 MR1 CRYBG1 ANGPT4 CLU BIN2 GSTK1 ST14 GAST VNN2 SGK1 NBPF9 SLC27A6 TMEM191C ZBED2 DOCK9 PLEKHA6 SERINC2 CLN3 LGALS13 WNT7A CFAP45 PIK3C2B ENDOU DSC3 RELL1 CYB5R1 CRTC3 MISP3 ADGRG1 E2F2 AKR1B1 ADAP2 TP63 CD53 MGAT4A BLNK ARL11 BAD ARHGAP27 TSPAN15 SPTLC3 SLC22A5 PAGE4 WNT11 A4GALT ECHDC2 ELF3 CRACDL SP6 S1PR2 GREB1L GM2A PHOSPHO1 SH2D4A SLC20A2 SOAT1 CASP7 CTSL PWWP2B APOL1 KREMEN1 ABCB9 TEX35 NCF4 KRT8 TMEM79 WDR64 TTC7A CSGALNACT1 TTC7B TRIML1 ZNF704 TMEM40 CBX4 INF2 S100A16 ELF5 FXYD4 CCBE1 TMCC3 ERVW-1 SYTL4 CDCP1 EPS8L1 HEXB ITGB4 TFAP2A ANO9 ERVMER34-1 HRH1 SMIM5 ZNF433 DRAM1 ABCC2 DYSF SYT16 TJP3 ADK LY6E SLC46A1 HOPX ZNF750 KYNU TBC1D10A CYP11A1 IDH2 SLC9A2 NEK6 ATP8B1 NCOA7 FCRLB PTPRE KRT15 MGLL IFI35 CASQ2 KLF5 MFSD12 LGALS8 MAN2B2 HID1 TINAGL1 C2orf72 PLP2 CASP4 TIMP3 VPS37B MMP14 MTMR11 RDH13 UNC13D PLA2G4F DDX60L PCSK6 RAB11FIP4 CSF2RB TMEM154 RHOBTB2 APOBR CGA TRABD2A PKP3 SGPP1 LAMC1 TFAP2C ATP10D KRT80 PSG4 XCR1 MUC15 VGLL1 TACSTD2 TICAM1 MYOF FGF1 KRT3 DHX32 GLIS3 HSBP1L1 ABHD14B TBX3 BRI3 PLK3 FAM151B CEBPB LRG1 C6orf141 EPS8 EFHD1 EXPH5 TRIM34 DHRS9 AOPEP KLHL29 POLH MICALL2 CNGB1 OPHN1 GAB1 S100A11 PTPN3 AQP3 RGS20 P2RY6 EGFR PLEKHA7 GRAMD1C CYSTM1 KRT23 TANC2 BMP7 HEG1 PLEK2 KRT14 SYBU DAPP1 PSG7 IRF6 C4BPB EDEM1 FAM110A SLC7A2 SLC30A2 CRYBG2 PSG6 ITPRIPL2 TRADD ANPEP JUP TRIB3 ATG9B CCND3 SPDYC COMT MLLT1 GRAMD2B LAMB3 ZNF440 ABHD11 SHTN1 TMPRSS13 SYT8 NAAA TMEM45B ECM1 PRR9 VAV3 IL1RAP DSC1 DLX3 SLC35F6 TMEM54 RUNX1 KAT2B INSL4 LY6D GCM1 ATP2C2 VWA1 GBA1 BST1 SHISA4 EPS8L2 LAMC2 CEBPA SLC1A3 PALLD CXCR6 ENDOD1 MYO16 ERVV-1 BTG1 TBX2 HOXB4 ACOX1 MICAL2 SEMA7A LRRC1 FSCN2 ARL6IP5 MFAP5 CPM FBXO4 PFKFB4 HSD3B1 MNMIP1 C1orf105 MVP COMMD3 LEP SMPDL3A SIGLEC5 TCAF2 PSCA CAPS TENT5A WNT10A MXD1 ETHE1 ZNF703 BEAN1 MYO5B LIPG SUSD1 ISG15 RFK CDH5 JCAD HPCAL1 SLC38A3 DEPP1 TREML2 GPR157 GATA3 CPEB4 MPP7 MBNL3 GJA5 ANXA2 NPAS2 MICALL1 IMPDH1 BTBD19 XYLB RSAD2 CFD UBE2J1 ITGA2 BARX2 SYTL1 GBP3 CRISPLD2 MFSD1 PTPN18 FOLR1 LGALS16 DNAJC6 CLIC3 PSTPIP2 NABP1 DEF6 CYTH3 NEDD9 ANKRD2 USP3 LAMP2 INHA ST6GALNAC2 CLIP4 FXYD3 TYMP DAB2 IRF1 ALPP PSG11 PHC2 LMNA HACD4 PLA2G2F PGF STS KRT19 FOXC1 VSIR CLDN23 M1AP PPP1R9B CDKN1C HIC2 TNFAIP3 MYEOV PSG9 GDPD3 APOL6 RAB7B WNT9A SLC16A3 SLC41A2 PGC PRRG4 TMEM62 EHBP1L1 PRSS12 LYPD3 TBL1X GBP2 PTK2B HSD17B1 TMCO4 PAQR7 SELPLG PLEKHF1 PRR5 FRRS1 CRYBA2 GAB2 HIP1R CEBPD CDK2 LGALS3 CCSER1 CCIN ALOX5 CYP19A1 MAP3K8 IGF2 STK10 ACOT4 PMM1 CERCAM DUSP9 B2M CCNE1 ACER2 TNFRSF1B GCOM1 CMYA5 ITGA3 TNNI2 CD274 LIPH RBBP8NL CGB8 GNE PPP1R13L OVOL1 SYNPO ARAP2 SLC1A4 TPD52L1 POF1B IFI6 GABRE SPACA9 TFEB CORO6 SLC12A3 AFAP1L1 LTBP3 OLR1 SH3BP5 GPR32 RHOD EPAS1 MOB3B IGFL2 TREM1 ABCG2 CTSH MSLN ZFHX3 TUFT1 GLDN WNT6 NR2F2 ALDH4A1 LCP1 GYS1 TINCR C10orf95 NCEH1 ST3GAL6 NECTIN4 B4GALT1 VAX2 ENG RIPK4 CRIM1 SLC22A11 CD55 NCOA3 CAB39L PLEKHN1 LY6G6C TRIM29 CGB3 PFKP ABCD1 FYB1 ADAM15 JPH2 CLEC1A BHLHA15 COBLL1 CGB5 SH3TC2 ALDH3B2 CAPN6 TFCP2L1 CITED4 OSGIN1 MMP20 PTGES ANXA8 HSH2D KRT18 TCEA3 KANK4 CDS1 LIMA1 ITPRID2 RGS10 PSG2 KCNN4 PRKCH CRAT GBP1 TMEM120A TAP1 CDC42EP1 KIAA1217 COXFA4L3 IL18 ERAP2 THSD7A STARD10 NEURL1 GPC1 HES2 ATP6V1B1 SFN MSX2 HYAL4 DLX4 SNX2 MOB3A CEACAM1 SPMIP9 RIN3 TNNT3 FAM81A SLC44A2 FUT3 CYP8B1 RHOU DUSP14 TCIRG1 SACK1A GRHL3 CSF3R IL10RB EVA1B BCAT2 CDKN1A UBXN11 SIGLEC6 NR1H3 SLC9A1 CGB7

Column: mmc4.xlsx-TSC_down_DEGs-ensembl_ID
Genes (1600): ZNF181 PEX5L NEXMIF CILP2 TEK OR52A1 ZNF239 NOVA1 LEFTY2 ATCAY MATN4 CA10 CECR2 STAR DPEP1 CYP2R1 ALDOC RUNDC3A ZNF844 SLC9A5 LRRC9 RET CADM3 DKK1 ITGA7 HAGHL NDST3 SLC4A8 SLCO1A2 LOC400499 SLC16A9 FAM107A ASTN2 NTRK3 BMPER UCHL1 FAM20A TM4SF18 FOXC2 PNMA8B IHH DMRTA1 SEMA3E SAMD3 SCNN1A ST6GAL2 SHISA2 COL26A1 CCL2 NDNF MFGE8 IL17RD DSCAML1 PCDHB10 GAL3ST3 FN1 EPHA7 FGF13 LNP1 LKAAEAR1 CADM4 SALL2 ADAMTS8 LOXL4 CHST4 IGLON5 CHD9NB HMSD ZNF775 DNM3 HACD1 PLCH1 FRAT1 ELAVL3 SYT3 FRMPD4 GAD1 TMEM47 HSPA1L AR TAFA5 ATXN7L1 TMEM151B BMERB1 CCN3 SEMA3A MYH11 SKIL SNAP25 GFRA2 ARHGAP4 SOX21 VWCE TMEM108 ZMAT4 PTGIS FAM86B1 GJA1 ZFAND4 HS3ST2 LHFPL4 MEX3A OSBP2 PBX3 HS3ST4 PROX1 CHST8 MLLT11 HPX CSPG5 TRDMT1 CDIP1 AKR1C3 PDE1B SLC38A4 LRRC20 SMAD1 SPRED1 C13orf42 PREX2 GJA4 UGT3A2 TMEM151A GNAO1 CCDC148 KCNMB1 NUTM1 DZANK1 ARHGEF26 ATP8A1 NGEF INPP5F VENTX GABRQ MN1 RESF1 TMEFF2 PABPC4L DHRS3 SYNGAP1 PRKCG SEZ6L2 CCDC181 DPF1 NNAT TMEM145 MEIS3 TMEM200C ERMN FAM43B CABP7 MGAT4C PRR18 MDH1B CLVS2 ANKRD35 SOX12 COL11A2 BCL6B NRG1 HEY2 DOCK10 LDB2 DIAPH2 NPY1R TNNC2 CTNNA2 TBXAS1 NETO1 DUSP26 COL2A1 MACROD2 CAMK4 PGAP4 CFAP20DC KIT HPGDS CXCR4 CACNA1D CTSV TNFRSF11B GNAL CIART KATNAL2 ZCCHC12 ZNF219 RGS5 TSPAN33 CYP46A1 NFIA BEND5 NEFM CBX2 COL9A1 COL4A4 SCG5 NINL DCHS2 SLC22A3 PTK7 MFAP3L MAPK11 SALL1 PRSS35 FNDC1 HIF3A TAFA4 PTCH1 COL7A1 H3C6 NAALADL1 NTN3 PCDH11X C16orf96 CCN2 OLFML2B LRRC75B SEMG1 GCNT4 PPP1R3C CYYR1 CH25H DTX3 TNMD SPOCK1 ARHGEF19 MEX3B HS3ST5 JAML EPHX3 CFAP46 TRH ALKAL2 RCN3 PNMA8A PPP2R2C GJC1 CHRDL1 DZIP1L PTX3 RAB39B ADA2 SLIT2 NEGR1 KLHDC8A MAGEE1 MPPED2 PRB3 FGF16 SYT11 PKNOX2 WSCD2 UGT8 YPEL1 AGMAT APOA1 PAX6 DLGAP3 AP3B2 ZNF134 LPAR4 DOK7 EGF FRAT2 LRRC34 HTR3A PRDM16 MATN3 ADAMTS14 ADAMTS4 GPM6B ADGRG2 ATP1B2 GPR19 PDGFRB CLCN1 HCN1 CERKL F8 RHOQ CCDC172 NRXN1 CCDC74A CAPRIN2 PIGM LAPTM4B MCTP1 TAGLN3 ZNF610 ABRAXAS1 TMEM232 B3GAT1 AK4 LPAR3 COL6A2 FOXD3 RIMS1 TMT1B AURKC PTP4A3 SMO RCAN2 PDE4B SH3RF3 CCDC169 SPTBN2 FGF12 AIF1 RHEBL1 CACNB4 MMP16 WFIKKN1 FGF10 NOTCH4 BEGAIN SLITRK4 SYT1 JPH4 SCN9A IRAK3 BEND4 EML1 CBLN1 B3GALT1 CALN1 CLCN4 AFP RIPOR3 FOXP1 NEO1 CSPG4 GABBR2 PLEKHO1 SMARCD3 DTX1 OXER1 KEL FOXA3 ROBO3 KIAA0825 SCGB3A2 GLS2 PMEPA1 JARID2 SHISA7 MSI1 CA11 JMY VASH1 ADAMTS13 DNAH11 NCS1 THSD7B HECW1 ERICH2 EPHA4 ANGPTL2 CXCL3 BICD1 RTN1 BAALC LRGUK RASSF4 C16orf89 DNER SNURF FGF19 CHN1 LRRK2 ST3GAL5 SOX10 SHC2 FXYD7 PALS2 NTS FAM53A GPR27 JPH3 DEPTOR VSNL1 NFATC4 ZNF470 RAB37 SLC12A1 PRODH GNG2 ZIC5 CHGB KCNT2 EGFLAM GLIPR1L1 KCNQ3 FRY ACAP1 NALF1 TXNDC16 SPOCK3 MANEA ZDHHC22 C4orf51 HDAC9 TOX2 TERF1 TECTA PKDCC FGFBP3 KBTBD11 PDE3B KLF1 GHRHR FGF8 LDLRAD4 CACNB1 ARMCX2 KLHL3 LRRCC1 EXOC3L2 MARCHF3 SLC9A9 CERS4 ADCY8 KCNK12 PNPLA5 FAM78B RCOR2 SLC35E4 VIL1 KCTD6 CACNA1A PGBD5 CCDC78 SCN8A LEFTY1 DENND5B HNF1B CYP2U1 RGS6 FNDC10 MCOLN3 NEURL1B C1orf226 PDCD1 PROKR1 GPR3 VEPH1 ARHGEF15 TRO DLK1 UNC5D SNX21 NUAK1 PPP2R2B SHF SPRY1 DLG2 MUCL3 ACVR1C STK32B THBS2 TTLL6 TCEAL2 CXCL5 PRKCB FA2H ETNPPL CCDC3 CRTAC1 FSCN1 SYT2 KIF5C IDO1 INSYN1 KLF7 NANOG TLCD3B F13A1 TMEFF1 TNS2 P3H3 FAM13C SLC22A2 DCAF12L1 ABHD12B RENBP PIPOX AIRE CDHR1 BMP2 APBA2 GSC OTX2 CACNG8 SH3BGR SNN DLGAP1 GDAP1L1 PLXNB3 PTGER2 RHBDL3 CRYGD SLC6A17 CDH8 ETV1 TNNC1 POU2AF3 PAPSS2 CLGN ARAP3 L3MBTL4 COX7A1 FRMD5 MATK XKR4 VWA2 HSPB2 NUDT11 ZIC2 RADIL BRINP1 ADGRB1 CDON FOXI2 GRID2 DTNB FOXF1 BRSK1 RASGEF1A LINGO1 EVA1C POLN BRD3 ERG PPP1R17 TMTC1 C3orf18 C8orf34 TTC29 KCNK17 KIRREL1 NRG2 TENM1 GPR83 PLXNC1 TCEAL3 KCNK10 FZD8 PHF21B UNC5A DCX ATP6V1G2 TIGD4 ZNF613 MAPK12 HLA-DOA PELI2 C1QTNF4 FOXF2 NAP1L3 CNKSR2 CNFN KCNA2 DOC2A RAB3C FNDC4 SLC24A2 PCDHB5 ZFR2 KIF19 SP140 ENHO SPATA16 PRRX2 APLNR GPC6 ADGRA1 ARHGAP33 SLC16A14 DLL3 OSCAR SSTR1 KIAA1958 SYT9 ADRA2C LRRC4B KCTD8 CRMP1 GATM CXCL6 CCM2L SPIN2A PIM2 ZSWIM3 CACNG7 TM6SF1 CD7 PROC DNM1 CNKSR3 GPC2 MMP10 FOXQ1 TNFSF11 ARMH4 LGI2 GKAP1 SYT13 GREB1 DPPA4 AGMO ECEL1 UNC5B INHBE TSPOAP1 UPK3B CHD5 PCDHGB6 CDH7 SHISA9 NPY5R ZNF30 ZNF792 SEMA3F TBC1D16 TSPAN7 ZNF423 GRM4 ARHGAP9 REEP2 FRZB ST6GALNAC5 VRTN SP8 FLRT2 FAT4 SCN4A HMGB3 IGDCC3 NOS1 NAP1L2 PAIP2B NREP SSC5D NR5A2 RFTN2 NTNG2 FAM227A PCED1B HMGN5 FBLL1 NME4 SPX CCDC92B WIF1 NOVA2 KCNJ8 CFAP263 ASPHD1 PCDHGB7 ABHD17B COL18A1 ITGA9 TUNAR EMX1 CUX2 MMP23B GFPT2 HIPK2 CFAP69 PDE7A ONECUT2 SULT4A1 ASTN1 RIMKLA B4GALT6 FBXO27 FBXO15 DBN1 NFASC NOS1AP COL5A3 GATA4 JPH1 GNA14 SALL4 DENND11 SYT14 ID1 FBXL13 ALDH3A2 NKAIN1 DCLK3 CSMD2 UTF1 THBD CYP26A1 ITLN2 PAK5 ZNF546 PALD1 FREM1 ANKRD13B C1QL1 CDK14 KCND1 MYOCD NEXN SNCAIP GDF3 IQSEC3 PCDH8 MAP3K15 ERBB4 ZNF614 KLK13 IL7R SYNDIG1L HCN4 AQP5 GSTM5 FAM124B HTR2C SIT1 TNNI3 GPR55 SLC16A2 DLG4 RGS8 MBTD1 AEBP1 ARHGDIG CPO TCN2 DGAT2 SMIM10L2A FAM110C RASL10A NECAB1 MEGF10 FAM221A EPHA6 SPIB KLHDC7A PLEKHB1 WASF3 SOX3 ODAD1 PTGES3L POU5F1B CCNJL MKX PRKG2 EDIL3 MCF2 ADCY2 NODAL CCK DUSP2 ZBTB12 TMEM178A DYRK3 CRYM CNTN2 SOBP FGF4 ST3GAL2 CHST7 NMU OXCT1 NELL2 AQP4 SYP RBFOX3 LYL1 TMEM121B RARRES2 HP VANGL2 POU3F1 RGN DNAH2 AMBP COL22A1 PLXNA4 MID2 TRDN CST1 FKBP10 HTR7 PYY GPC4 HSPA12A EDNRA ZNF616 MLXIP CACNA1G TENT5B VAT1L TMEM132D PTBP2 MYL10 FAM124A MIPOL1 DPYSL4 TMEM132B GAP43 ZFHX2 MDGA2 L1TD1 GLI2 ZFP92 MSC CD72 FST GPX2 TLR2 ADD2 BRSK2 RASD1 ALPK3 OLFM1 SYNDIG1 ADCYAP1R1 USH2A PRUNE2 COLGALT2 CR1L PDE6G ZGRF1 SH2D3C EMILIN3 NYAP1 PDPN SPATA13 ADAMTS10 HES3 CYP27A1 TOX RBMS3 PCDHA11 DTNA NRG3 INSM1 SEMA5B ST6GAL1 TMSB15A UGT3A1 KHDRBS2 SLC7A3 TMEM178B F10 FOXO1 TMEM98 KCNQ2 SPATA17 SH3GL2 CRIPTO3 MAP4K1 BCL2L14 CPEB1 RUNX1T1 CADPS STAC2 CR2 DNMT3B AKR1C1 THEMIS2 SOX18 PCSK9 KCNAB2 BEX5 ANKS6 EFEMP2 RASD2 SRSF12 SORCS1 APELA SLC51B LZTS1 ARMCX4 NPAS1 IRX3 CPNE9 PIM1 WDR54 PBX1 FOXJ1 APCDD1L SLC7A14 ZBTB46 C1S GLIPR2 IFITM2 ACBD7 CAMK2N2 PCDHGA8 AUTS2 DOK6 CP KCNIP3 FGF17 EPHB1 LIMD2 KLHL13 GRIN2B SHISA3 HAPSTR2 ZNF48 BCL7A GRB14 MCC SMPD3 TNFRSF11A TRABD2B C2CD4C KIF1A STC1 ZFYVE28 SOX2 KIZ CABLES1 PCDHB15 CYLD ITPRID1 CEP170 DOK5 COL5A2 MAGI2 FAXDC2 NOX4 RBPMS2 C11orf87 IGFBP6 ZDHHC15 RIMS4 IRX5 GLI1 CAPN11 ARHGEF10 CFAP95 ZCWPW1 ST8SIA5 PCSK1 CNNM1 AGBL4 KIF5A APOB GALNT12 LASP1NB SLITRK5 TBX6 MEGF6 BCL11B FZD9 JMJD1C IGSF21 CA14 DYNC1I1 ZNF157 COL23A1 MMP25 MAF GRIK4 SERTM1 CXADR AMIGO2 ZKSCAN7 MYL4 ACOX2 IFITM1 GRIA3 TSGA10IP CD248 WIPF1 CYP2B6 SLC47A1 OLFM2 PFKFB3 NPAP1 CYBRD1 PNMA8C TMEM35A PRKAR2B ADAMTS19 RYR2 DRD4 GABRA5 NPTXR LRRC4 TEX15 CXCL12 KLKB1 UNC79 ZNF608 PKLR KIF26B MAFB CERS1 TNFAIP6 STK39 ITGA4 CFP PLPP1 PABPC3 MAD2L2 CRABP1 STX1B ZNF519 TEAD2 PLEKHG4 SCARF1 TUBB4A CDH2 CNTNAP2 NANOGP8 GALNT13 LAG3 CHST2 PLPPR4 CNTN3 HESX1 ANK2 CHST9 MARCKSL1 ATOH1 C19orf85 SV2A C22orf15 SP4 ADAMTS12 KCNJ6 SACK1E IRX1 PPP1R3B CHSY3 SAMSN1 MRO SLC25A21 PRIMA1 GALNT8 ZNF280C PAH GPR173 ADAMTS5 NPR2 SPRY2 HS3ST3A1 ADRA2A EMID1 TRIM54 LPAR6 GCK ROR1 GNB3 B3GALT5 EBF2 DCHS1 PCDHA6 C17orf100 VASH2 CCDC152 SARDH XKR5 SGCG ADCY1 PLPPR5 LHX6 EOMES GGT1 IL12RB2 KDR CA4 ARHGEF6 CALCR ACTN3 BSN ANKRD29 ZMAT1 SLC38A5 PYGM DCLK1 SPATA6 SYT4 SLC25A48 SOX8 HOXB1 MYOZ3 CYP27C1 FZD4 SLC14A2 IFT81 SH2B3 DDX25 RASL12 GDAP1 JAKMIP3 CDX4 PDE1C GRIA4 CHST13 IQSEC2 TMEM88 DSCAM CMKLR1 DNAJB5 FAM20C GRM8 ADAM11 CACNA1B NPTX2 PCNX2 BARX1 FAM167A DERL3 MARK1 COL13A1 SBK1 ST8SIA3 CXXC5 MYBPC2 DLEC1 WNK3 MEI4 CSDC2 BEX1 TNFRSF8 GLT1D1 RGS17 TRIM36 BEST2 PSIP1 CCDC88A ATP1A2 SCG3 CABP1 CRIPTO ARSL C1orf54 NKX1-2 CALB1 PDE9A CTCFL AP1S2 PTPRZ1 GPRIN2 RCBTB2 GRM1 SPINK5 TOX3 ZNF469 ZNF711 GALNT16 SEPHS1 PLPPR1 AMPH SLC17A9 IGFBPL1 KIF21B ASB5 NMNAT3 ECSCR MYMX PAQR5 NDRG4 CACNA2D2 PCDHGA5 SLITRK3 DAGLA PRDM14 SLC16A7 HMCN2 WFDC1 B3GNT7 PELI1 HMCN1 ADGRA2 MAPK8 CCDC177 DYDC2 ORAI3 PDGFRA GAB3 BOC ZNF730 CHST1 SPSB4 DTWD2 PRR35 ELFN1 ST8SIA2 CER1 GLYATL1 PPP1R1B ADAM23 PODXL2 LRRC49 VIM CDH6 CNTNAP3 FUT9 ZNF501 PSD MYH2 HLA-DPA1 KCNJ12 CD177 ADGRV1 N4BP3 DLEU7 CNR1 TBX15 CYP4X1 CPXM1 FOXA2 GRIA1 PRDM11 NALF2 FAM174B TCEAL5 ZIK1 FAM184B EDA LOC728743 DLL1 C1orf94 TMIE IRS4 SIPA1L2 MAPK10 LRRC2 VSTM4 CAPN13 LRRC3B FSTL4 NMRK2 NT5M THBS4 PDZD4 PPP1R16B MAGEB17 MOBP TSLP PIF1 FAT3 PARD6G TSHZ3 MUC12 ADAMTSL2 SYN3 SLCO4C1 PCBP4 NCR1 SUSD5 STMN2 LRFN5 LRRTM4 PORCN NCAM1 RARG FABP6 STARD9 SMCO4 PPFIA4 DENND2C CARMIL3 PLP1 NCKAP5 POLR3G RAP1GAP2 DIPK2A SNCB TUBB2B PPP1R26 ZIC3 LCK SELENOP FNDC5 POU6F1 SLCO5A1 ACSBG1 TUBA1A PGM2L1 CYTL1 MAP3K21 SULT1C2 ZNF649 CGNL1 RBFOX1 EBF3 LINGO2 SLC5A9 ST6GALNAC3 PCDH10 SOX17 GPX7 ARHGAP36 GALNT17 ADARB2 LRIG1 NPW ZMYM2 EPDR1 DCAF12L2 LRRC17 CCDC160 PMAIP1 SORL1 FAM131B GNG4 CTNND2 PODN SHISAL2B SMOC1 BCL11A CCL26 NUDT10 SLC35F3 SPTSSB TRIM46 TTBK1 BEST4 ADAMTS16 SATB1 HLA-DPB1 COL11A1 PHC1 CRYBB1 KCNH8 KCNN3 FLT4 IL23A CPT1C ZNF667 PTPN5 LCA5L MFAP2 IGSF1 PROK2 LFNG CELF4 MAP1B FZD3 CNMD PTPN13 CCDC112 RASL10B RORA SLC45A3 FZD7 HHLA1 MYRIP LRCH2 DLGAP2 HRH3 ARRDC4 ITM2A GALNT5 VSTM2B SLC13A5 NECAB2 TVP23A PROCA1 EMILIN1 SCN4B SEMA6C PIK3R5 LAMP5 UNC13A ITGB5 LRRC55 ANKS1B LPCAT1 ANKRD18A VIPR2 CPT1A CCNA1 SNCA CTSK GRIN2A IRF4 CBR3 JAKMIP2 HDGFL3 HTR1A FAAH2 SOX4 MAMDC2 SNTG2 HLTF ANTXR1 MYO3B GAL CADPS2 TRIB2 LSAMP MYSM1 LOXL3 PPP4R4 HHIP KANSL1L TTC21B CACNA1F UST SP5 C10orf143 PDK3 SPON1 OTUD7A ASRGL1 P2RX1 NR1I2 CACHD1 CACNA1E QRFPR GRIK5 RELN EFHC2 RAMP2 MAMLD1 SULT1C4 JAZF1 PLPP2 SALL3 SHC3 NPAS4 EFCAB6 MYRFL DOCK2 PCOLCE HYCC1 SLC8A2 WIPF3 FUT2 SCUBE1 NKD1 SEMA6B HAAO POU5F1 PLPPR3 FMN2 AASS ARC ATP8B2 ZSWIM5 COL14A1 SLC35F1 PIANP EPHA3 AOX1 CYP2S1 ADSS1 ADAM33 ERC2 ADAP1 P2RX5 VWF DRAXIN DPEP3 STEAP2 SHH PDE5A MRGPRF P2RY1 GABRB3 PCDHB14 CNTN1 SATB2 PTGS1 FOXH1 SYNGR3 ROBO2 NBEA ABTB3 SEC14L5 TLL2 ENPP2 DISP3 POU2F2 ELN TRIM71 PRR16 SYNPO2 IFT70A ICAM3 KCNS3 FGF2 MMP24 ZNF618 SEMA4A MYO3A KLHL14 GLIS1 PDE6B MACROH2A2 NGFR SYN1 CCDC40 ZNF25 ZNF483 GJC3 STAC PSD3 SCG2 CACNA2D1 ODAD2 SMIM24 PHF24 USP13 DAZL B3GNT9 CHGA TTC39C CDH11 PAMR1 RTP1 CAMKV KNDC1 ZNF385B TBKBP1 MARCHF11 TMEM150C MIXL1 SHISAL1 GNGT2 SPOCK2 MYEF2 CEND1 TMEM229A NTNG1 USP44 CCDC80 PURG PDK1 HFM1 LCTL RORB CAPN5 OPCML H2BC9 GPR176 SIX2 BST2 AFF2 ITM2C WDR35 PTPRG PNMA3 GPC3 KCND2 PTPRT GFRA1 PPP1R1A GRIK3 EPHB2 VCAN RAI2 ZSCAN10 KCNN2 LHX1 ARHGAP22 KCNMA1 GRM2 JAM2 FSBP PRRT2 TRAF5 KCNB1 CDH26 LPL AMER3 ZFPM2 DCC ABI3 HAPLN3 DAPK2 ALMS1 STOX2 TTYH2 USP51 SMAD6 MCF2L2 PF4 ARHGEF10L FXYD6 PCDHGB2 VSIG10L GSG1 ZNF385D ZNF660 STK33 FAM227B SLITRK2 LHFPL1 ZSCAN2 TRIM22 ENO3 NTM H3C8 NCAN LAMC3 LRAT
